Gene lists read by software from the paper's tables and supplementary files (Rummagene). Names were converted to human gene symbols, whatever the organism studied; row order is not kept.

Genes (1330): ARSD YAE1 SOX11 SOX13 BTD UBQLN3 ZNF566 SPRYD4 PCDHB14 DCAKD CREB3L2 STX5 USP36 LARP4B ARHGAP39 GMEB2 KIAA1549L HLA-E CDKN2D VSIG10 SFMBT2 CHD2 IFT70A SOHLH2 PSMF1 KCNE1 SEC14L5 RP1 TMCC3 HS6ST3 ZNF705G ZNF70 ZC3HC1 MAML2 WDPCP CACNA1D EHBP1 UBXN2B AUTS2 NOSTRIN PHF13 SLC6A12 TCHP NCKAP1 STK17B COG5 CAND1 LANCL3 ADISSP SLC1A3 MDFI SAMD1 DPYSL3 USF3 GLT1D1 FBXO25 ABCB5 FMNL3 ZNF8 FAHD2A SCUBE3 INSYN1 PLXDC2 YEATS2 LRRC8C YIPF6 CD96 FMN1 FEM1A IFT122 AMOTL2 BBS1 PCDH12 ZKSCAN1 RAB22A ZFAND5 TMEM229B PCNX4 PAK3 ACBD6 CMTR1 PALM2AKAP2 TLK2 PPP1R13B SORL1 SYT13 CDS2 PDP2 GYG2 WBP1L CCDC134 ZNF737 AP3S2 NOX5 KRT80 KLC1 ANKRD49 TMEM186 UBOX5 LOC100288966 NOXRED1 GATA2 IFFO2 CEP63 PRR11 SCRN3 SH2D5 MAK16 CGGBP1 PYY DEF6 ZNHIT6 CALN1 KCTD16 OR5AS1 DGKI NEGR1 CANT1 TMED7-TICAM2 MYC C2orf72 IGF2BP1 MTHFSD FBXO24 SEMA4C MAGEA6 ADCY6 RNASET2 RNF217 ZNF268 DPF1 TPRN ATF6B STON1 TIGD1 BAG1 PROSER1 GJB5 SLC8A2 IMPG2 CAMKK1 POFUT1 ZFAND3 OR1I1 KLF12 UPK3B ABCB8 TANGO2 CHRM5 DUSP18 CAPNS1 GAD2 EPHA10 CYSLTR2 PRDM6 MMGT1 CHST15 BCDIN3D RUBCN PTPN3 DAZ4 GRIK3 TAL1 MS4A1 WDR46 JPH2 OR56A1 MYO1D AAK1 PHF19 C9orf85 UQCC2 CMTM4 FAM168B MTA3 SMARCA2 HOXB9 SLC8A1 ZNF740 RREB1 GLUD1 DDX25 FBXL19 ITPKB THAP7 MYLIP XKR7 CYP11B1 WNT9B MIPOL1 BLACAT1 FAM219A ZNF343 CTBP2 TMEM239 XK EMP1 AGPAT3 GPRASP3 WDR82 TRIO DHDDS OPA3 CCDC125 ACTR1A ACOT11 SINHCAF EMC10 GOLGA6B POF1B RPRD1B TNIP1 EPB41 WTIP CCDC169 STXBP5 MEF2D ANO6 SCNN1D KCNC1 PRRC2B ARHGEF11 AP1G1 GRIA4 MRPL4 PPHLN1 WSCD1 CD82 VOPP1 SGSM1 PRXL2B CDCA3 ARHGEF39 TCF23 SUV39H1 DCP1A KIF1A PHF20 AGAP2 PVRIG MMP19 TATDN2 RBM33 SMCR8 VIPR2 ERLIN2 SNX19 CRNN KCNK2 KHNYN SCIMP KCNK12 LATS1 NCK2 CCDC71L PAX2 RAD51D MYD88 ELOVL5 KMT2A DYRK1A TUB AKAP6 PPP1R15B PLCXD3 PEX19 POTED MINAR1 SREK1IP1 SERTAD3 ARID3A SLC25A3 LHX2 AMIGO1 PKHD1L1 OPHN1 TRIT1 SPATS2L MMD2 A1CF GAREM2 CDYL SNX21 PRLR ABT1 CCDC169-SOHLH2 DPF3 TMEM168 BARD1 CYP4F3 KLHL18 RUBCNL CDRT4 FLRT2 ZNF142 MTMR4 PTCD1 LPP DCAF11 MCTS1 ARHGAP5 SMIM10L3 PPP1R3F LOC102723475 GINS4 DEFB105A ABHD6 SLK CMPK2 TNFRSF8 KANK4 TMEM192 CIDEC HARS1 PIP4P1 FEZ1 SAMD14 STK17A G3BP2 CROT ZNF226 RANBP10 ZNF805 ANKRD40 ICE2 NEUROD4 TBC1D19 DHRSX DDR2 TPBGL HMGCL MAP1A LOC124904411 APOA5 SRSF10 ZNF148 RGS8 USP40 QTMAN RASAL2 ITGA9 MRPL30 ZXDA SH3D19 CCDC3 DNAJB5 TBX19 PCSK7 DAZ3 ZBTB10 CEND1 BDKRB2 EYA4 MRPS21 SMIM19 NEK5 STAC2 MAOA SLCO1A2 ATP6V1C1 SLC43A2 GSPT1 EXOC8 GLYCTK RUNDC1 AJAP1 EZH1 POLR1C NSA2 TVP23C-CDRT4 SLC35E3 DIRAS1 ATF2 ATP10B AMZ1 RUFY1 EIF4E TSR2 TMCO1 MRTFB SMC1A PSD3 IKZF4 ZKSCAN4 SACK1B ABLIM3 TMPRSS5 OXSR1 ST3GAL1 RGS12 G3BP1 MYO5A PRMT3 PYGO2 HOXD13 FOXH1 BSPRY EGFR ARIH1 PAAF1 OSBPL7 LONRF2 PPARD RAB30 ZNF391 SLC24A4 KIF13B ZNF346 CCDC22 ZDHHC18 SHROOM4 MCTP1 MED28 IL6R CDON PLEKHG1 GAB3 SETD7 CSNK1G1 RIMS3 MPPED2 MTMR12 MTUS2 KSR2 SPOCK2 MPRIP CELF1 SKA2 CTNNA3 FAM117B CBX7 RPS6KA5 SLC3A1 SNIP1 C1orf115 KCNH2 DECR1 SKP1 TTF2 IL20RA CYB561A3 NKTR RBM24 SPR DUSP28 SZRD1 DNAJB6 TTC23 HBS1L ITSN1 CACNA1C CEP41 GAS2L3 YPEL1 C4orf50 SLITRK4 SPINDOC FGF14 TSC1 UGGT1 SPINT1 SPPL3 OR4F17 BHLHE40 LANCL2 ZNF2 KCNN4 PITPNM3 CD59 IL5RA HOMEZ ZFP14 KLF11 ZNF211 SVOP NUP153 GOLPH3L ZFYVE1 ANKS1A RHOA ZNF705A MED20 NUP43 NIPSNAP2 SLC46A1 TCAF2 GOLGA8F PRDM8 TMEM87B RFX5 TPT1 CTSC SCN1A RBM20 TRIM58 GDF11 KIAA1614 RMND5B AP5S1 LRRC14 PHF12 MBOAT7 SRXN1 CHIC1 ADAT2 USP3 TBC1D2B RECQL5 TSPAN18 LSM14B MTMR3 FADD HMGB3 RANGAP1 AXIN2 RNASEH2B CLOCK PDRG1 SLC37A2 CD109 ANKDD1A PLN GOLGA3 DUSP4 FAM76B ZNF785 TMEM263 ZFAND2A NR6A1 S1PR2 NACC2 PDE4C GRIN2A CADPS ENKUR ACER3 ETV1 RFX7 KIDINS220 FAM163B GCNT3 GOLGA6L4 KRCC1 AJUBA PARP14 FUT8 FAF1 DVL3 PGM1 CREG2 NT5E SULT1C4 SF3A1 DKK3 AK2 DDX54 MEGF8 ELOVL6 SHTN1 GSPT2 LGALS3 TBC1D8B MGAT5 ZNF510 SAMHD1 ZNF780A ARMH4 RGS3 TLCD3A CC2D2A SLC30A9 FBXO6 SPMIP8 ZNF486 SYTL2 UQCRB REEP1 ZNF500 INTS6 KYNU ACOT13 PMPCA ZMYM1 TRAPPC5 ASPG TARDBP KIF21A STX3 GPA33 PEX11A NOVA2 CNTNAP5 KIF1B GFRA1 NAP1L4 SOCS5 LYPD5 ERVMER34-1 SLC39A1 CCDC198 VDR ZNF696 MAPRE2 PAQR7 SH3RF3 SMAD4 AP3M2 ADGRD1 MACC1 USP31 SLC30A2 DAG1 THBS2 SRSF5 LARGE1 UBN1 FUOM MGMT SERINC5 TXNDC16 DBT MAP3K2 SLC5A12 IQCE AHRR CALU TBC1D5 SDC1 MADD PTCD2 JCAD IL31RA BRD4 TMEM134 ADARB2 TAFA4 ABO EXD2 RFFL RTF1 KRABD2 LIN7C SFXN5 MTCH1 SNX18 CNNM2 ZNF462 USP38 PRKAA2 KLHL24 ESYT2 QPRT CCDC13 TPRG1 TIMP2 SLC6A19 CCNT1 RASGRP1 TPCN2 SIRPB2 SCN4B MRPL22 SEMA4F KIAA0513 COMMD6 ACTN4 DUSP22 DLG4 PGR SMO STARD5 EIF4E2 AAGAB SELPLG STK16 MAP4K2 MMP24OS AFAP1L1 AADACL3 DIABLO SAMD12 CYP27C1 KIAA0232 GLUD2 UROS SUN2 FEM1B NHLRC4 MFAP4 CMBL TTC34 KIAA1586 RGR APLN ELP1 KCTD20 PRKAR1A MLEC FAN1 LAMP1 CCT6A THRB RTP2 RAD21L1 GRIP2 LRRC18 PGAP4 WDFY3 C1orf216 RSPH9 PIK3C3 PARP9 BMPR1A ZNF592 EIF4H PAPPA SPRTN DMD NKAIN3 KAT6A FAM53A SCIN SGIP1 LTB4R KCNN3 SPATA1 OSBPL6 CCDC90B SLC75A1 POU4F1 ERC2 SERPINE3 PPP1CC MED17 KCTD13 SHOC2 BMP3 LYN CD99L2 MAPT UBE2D2 ACVR2B MAD2L1 PPTC7 SLC31A1 PLPP3 OR2C3 ABLIM2 LRRC55 SLC7A11 ZCCHC14 PHC1 CAMSAP1 KIRREL1 DISC1 ESR2 UBE2G1 GTF2I CRY2 SLC9A8 PER3 CDV3 ALDH1A3 PLCG2 PRKCI BICRA JMJD8 UCK2 RIC1 ABCG8 VAX1 ME2 DPYSL5 LRMDA SALL4 ITGA11 KCNMA1 AIRE SLAMF8 OR9Q2 AGAP1 SRA1 MCM4 GPR78 SPG7 OPCML OTUB2 FKBP15 PWWP3A KAT7 SPATA6 DCTN5 RHOT1 ASPNAT OTUD7B ITIH6 USP46 ANKRD42 MAP3K9 PEG3 PLCG1 SYNE3 PRPSAP1 CNP LUZP1 NOS1 SGPP2 LARP1 ADCYAP1R1 CAB39L PANK3 CCND3 ARHGAP26 IST1 CLDN7 ELK4 CDAN1 ZSCAN2 MYOM2 PTPRO SPATA13 ZC3H12B CFAP92 FRMD7 NDUFS1 CNNM3 EDA ILDR1 TSPAN9 ACVR1B RNF183 SLC35E4 PMS2 ST8SIA5 OR5K1 TMX1 DEPTOR ATP8A2 PHF20L1 STXBP1 EIF2AK2 SLC28A1 ZC3H14 BAAT MAPKAPK5 RCAN1 GARRE1 IRGQ NPNT LSM14A EVI5 RBM28 GATAD2B SLC1A2 DEPDC5 UCP1 TTC28 LUC7L KCNA2 CALD1 SLC60A1 SPRY4 M1AP TMEM108 C1orf116 SIGLEC16 DENND11 VPS13A SLC7A6OS C1orf21 ATP2A2 TENM3 SF3B1 TNFRSF11A AMMECR1L JUP ARHGEF28 PNMA8B TIMM50 FBXO10 BRD1 PTGES2 DESI1 SEC22A ROGDI ZDHHC15 CLCN5 KIAA0319 CDH7 HSBP1 FHIP1A TOP1 SLC6A1 HOXC4 PIGA METTL14 IFI44L PKP1 MAPDA TNFRSF10B RCN2 PINX1 ARHGEF25 SGCD KLK9 THAP3 ARFGEF2 CDC5L SV2C GAB1 PIK3C2B ZNF175 ATP5MF-PTCD1 CLN6 CCDC127 DHFR PAQR3 SLC2A2 NOP9 TCEANC2 MOB3B ANKRD63 SORD CCDC160 APOL6 FAM219B PEX5L WDR73 TNRC6B ASAP2 ZFP37 MSANTD5 KMT2C CLIP4 HS6ST1 SLIT2 LMCD1 SRGAP1 BACH2 CSRNP3 TBC1D16 SCO1 WDR7 ARL10 CHRNA4 OSBPL3 MAP2K4 SCD KRR1 OR4F5 JAK2 TPM1 KIAA1549 NUCKS1 CTSB P2RY2 WDR81 MDGA1 KCNK10 NUBPL FXN PRRG3 PTPRT FTO ZNF577 AGO1 GPR161 ITGA8 MED12L PI16 EAF1 HLCS AGO3 PLA2G12B DERL3 WNK2 FRMD1 JAKMIP2 LCMT2 ZNF331 ZFHX3 ZFYVE19 BFAR ETF1 GOSR2 STAT5B FBXO21 FOXP4 ENTPD5 SYNCRIP CPEB2 TM4SF18 IGF2R RNF24 SH2D4B RSBN1 ITGB8 BIN1 AGO2 CEP57L1 DDX20 ZNF667 SHANK3 RAB5C MIGA1 PRPF40B TMEM74 RPL11 ARFGAP2 NDUFAF4 RASGEF1A DOK3 KCNAB2 ZNF621 TBX4 CDX1 KIF13A TBCE LRRC63 NTMT1 FGF13 SLC34A1 NBPF3 GNA12 NRARP HCAR3 NCF2 INSC ELP2 PCMTD2 IBA57 DAZL AP2B1 ZBED3 PTPN1 FZD3 ME1 LGSN DSC3 SEMA5B FGD4 STEAP4 PTGER3 USF1 C5AR2 HIC2 TM9SF4 TMEM259 FMO2 PSMD10 ZNF585B ELOF1 IL21R MPP2 STK40 C1orf226 DNAJC25 VLDLR POLR2E VAMP4 PPP2R5D CTNNA2 WDHD1 SPCS3 HYCC1 LMX1B GREM1 ZNF354C CTPS1 MPZL3 TRIM10 INPP5D ARL6IP6 TM9SF3 CPSF2 SEH1L ZNF629 MYBPC3 QTGAL SPIB SEPTIN7 ARHGAP44 C5orf47 HNF4A NGB LRRC7 NEURL1B ZNF558 HSPD1 HEG1 FOXA2 HTR3B POLN TMEM127 IKZF1 NUDT16 TMEM121B NAV2 LDLRAD4 CIITA CAMK2G STC2 RAB3IP UBR2 GPN1 NAA30 HCAR2 ZNF778 AMDHD2 SEPTIN9 ZNF174 PITHD1 SEC62 CDH13 DNAJC7 SYT7 POLR2J2 ERAP1 PIAS1 FAHD1 SP7 AKAP11 CSNK2A1 TFE3 PBX2 FGF2 PLIN4 TSPAN5 ZNF177 FGL1 PSMD11 NRDE2 NUDT2 AVPR1B MOB1B TRAF7 PAFAH1B2 FIGN ICOS CD164 MICAL2 SNX22 ZNF37A FBXO16 TRPM3 FBXW4 ZNF124 APAF1 ITPR2 MAU2 INSIG2 SLC23A2 IL36B PANK2 CYB5R5 SMU1 NIT1 RAPGEF3 THRA CTDSPL2 ETV7 CDC42BPA NOLC1 CAPN1 CLSTN2 GALNT6 VCF1 ARID5B ALG9 SCN3A PLA2R1 CAPN13 KDM3A GPRASP1 ANTXR1 TENT4A F2RL1 JADE1 TOM1L2 ZNFX1 CYP26B1 SHANK2 CC2D2B LOXL2 GEN1 ATG4B RHOBTB2 FBXO42 HS1BP3 BICC1 FRMPD3 HDAC7 DDX31 MKNK2 SMARCB1 PLXNC1 ACTG1 RAB36 ASPRV1 PLCL2 ANKS6 MOV10L1 NAV1 RC3H2 POLR3H TBX18 ENC1 ARHGAP33 GABRQ DLG3 SSTR4 BLCAP EXTL3 EXOC6B SHC3 NPFFR1 SPHKAP GLIS3 ARHGEF6 POLDIP3 RHBDL3 DIPK2B SOD2 SYNJ1 TRIQK DGKZ NCBP3 ZNF706 CD84 UNC79 ZBTB43 SLC30A7 PLA2G4F INPP4B TCP11L2 ZNF704 CCNL1 TRIM38 NCR3LG1 SACK1A HIF1AN UACA CRISPLD2 RAP1B CNTN2 ISY1 LRP10 SERPINB12 MRPS23 STAM2 LGALSL DUSP9 SLF2 UBAC2 TRIM8 USP47 FOXD2 SFT2D2 RBPMS2 STXBP4 PNMA8C CAMK1D ZNF846 KMT5A WDR53 RPL7L1 MCPH1 VKORC1L1 EDAR LOC102724200 RGP1 LRPAP1 TFDP2 CYP11B2 FRMD3 OTULINL NOTCH2NLC PRAMEF19 UCN2 GSTM3 PET117 MAVS ARRB1 ARHGEF12 RIMS2 ZMYM4 TMPO GPR107 ALS2CL NIBAN2 ZC2HC1A ZNF326 NBDY FGF9 FANCA SLCO3A1 GGA1 TYSND1 MUCL3 CCDC32 YAP1 ZNF180 CENPO ADCY7 KCNQ2 ADPRHL1 GAS7 ETFBKMT DNMBP IDS ZNF559-ZNF177 ALDH5A1 TMEM154 RABGAP1L PLAG1 TSPAN3 NEUROD2 CYGB ZNG1A ATP6V0A1 CTBP1 NR1D2 OLFML2A ERG28 RPL37 SMIM10L2A FAM9C SAR1A KDM5A USP7
Column: Table1.csv--genesymbol

Paper: PMC11781945
